Source: Rummagene, which extracts columns of genes from supplementary tables. Genes are given as human symbols even where the study used another organism, and not in the table's order.

Genes (25): CCR4, CD19, CD22, CD24, CD27, CD274, CD36, CD38, CD4, CD40, CD5, CD69, CD72, CD80, CD86, CD8A, CR2, CXCR3, CXCR5, FAS, FCER2, MME, PTPRC, SDC1, TFRC
Column: nihms-1719510.nxml--Specificity
Caption: Create 100 uL 2X antibody master mix (MM) of surface antibodies from **Table 2**  Antibody panelCD45CD3CD22CD19CD5CD69CD95IgDCD20CD38CD24CD86HLA-DRCD36CD8CD40CD27CXCR3CD10IgKappaAnti-FITCCD80CD11cCD72CD71CXCR5CD23IgLambdaCD138IgGAnti-biotinPD-L1IgMCD21CD4CCR4PD-1IntercalatorLive-dead

Paper: PMC8294334
